Paper: PMC7372013
Gene lists read by software from the paper's tables and supplementary files (Rummagene). Names were converted to human gene symbols, whatever the organism studied; row order is not kept.

Column: Table_1.DOCX-3-Table_S4_Proteins_interacting_with_gC1qR_in_3_HMCLs
Caption: regarding other BM or plasma samples presented in this study may be found in **Table S1**  Click here for additional data file
Genes (7): IGF2BP3, HRNR, KRT1, RPS18, RPS25, SLC25A11, RPS24
